Source: Rummagene, which extracts columns of genes from supplementary tables. Genes are given as human symbols even where the study used another organism, and not in the table's order.

Genes (32): CCR7, IL13, KIR3DL2, STAT6, IRF5, MS4A4A, KIR2DS4, STAT4, IL21, KIR3DL1, STAT1, IL17A, CTLA4, CD68, STAT5B, GZMB, STAT5A, STIM1, HLA-DPA1, VSIG4, KIR3DL3, KIR2DL3, KIR2DL4, CD8B, HLA-DRA, CD79A, IL10, CD2, CD3E, CCR8, HLA-DQB1, LAG3
Column: fonc-15-1492599.nxml-Table_3-Description

Paper: PMC11925790
